Source: Rummagene, which extracts columns of genes from supplementary tables. Genes are given as human symbols even where the study used another organism, and not in the table's order.

Genes (7): ANKRD2, GOT1, CBR1, CKMT2, FABP3, CYP1B1, CCL21
Column: fvets-11-1370640.nxml-Table_3-Gene_symbol

Genes (27): C1R, PPARGC1A, GOT1, ACACA, CPT1A, CCL21, SLC2A4, CBR1, HSPA1A, PLIN3, CYP1B1, IRS1, FABP3, SLC2A2, CKMT2, DGAT1, IRS2, LPIN1, FASN, PPARA, YWHAZ, INSR, ANKRD2, PNPLA2, SCD, GAPDH, SLC2A1
Column: Table_1.DOCX-0-Gene_Name

Paper: PMC11002208
